Paper: PMC6198060
Gene lists read by software from the paper's tables and supplementary files (Rummagene). Names were converted to human gene symbols, whatever the organism studied; row order is not kept.

Column: main.nxml--Sample_ID
Caption: 10 different assays. The results obtained using the three mathematical models are detailed in **Table 1**  Quantification results for salmon sperm DNA samples from the 10 experiments performed, using the standard curves obtained with salmon sperm DNA: results obtained from the mathematical models adjustment using the algorithm developedC1C2C3C4C5C6C7C8C9C10C11C12C13C14C15C16Sample IDSampleID
Genes (10): C12orf57, C2, C3, C4A, C5, C6, C7, C9, PLAC8, SUPT20H
